Paper: PMC7728446 (part 2 of 3)
Gene lists read by software from the paper's tables and supplementary files (Rummagene). Names were converted to human gene symbols, whatever the organism studied; row order is not kept.

Column: elife-59445-data3.xlsx-Gast_ref_sharedHVGs-Unnamed_7
Caption: Shared highly variable genes (HVGs) between gastruloid and reference datasets used for average gene expression correlation, and correlation values
Genes (1006): ABCA1, ABCG2, ABHD12B, ACAT2, ACTA1, ACTA2, ACTC1, ACTG2, ADAMTS1, ADAMTS5, ADAMTS6, ADAMTS9, ADM, AFP, AHNAK, AIF1L, AK4, AKAP12, AKR1C1, AKR1C3, AKR1D1, ALCAM, ALDH1A2, ALDH1L1, ALPK2, AMER2, AMIGO2, AMOT, AMOTL2, ANGPT2, ANGPTL4, ANKRD1, ANKS1A, ANXA1, ANXA2, ANXA3, ANXA4, AOPEP, AP1S1, APLNR, APOA2, APOBEC3G, APOC1, APOL3, ARHGAP24, ARHGAP29, ARID5B, ARL4A, ARL4C, ARL4D, ARL6IP1, ARSL, ASCL1, ASCL4, ASNS, ASPM, ASRGL1, ATF3, ATOH8, ATP12A, ATP1B1, ATP2B1, ATP2B4, ATP6V0D2, ATP8A1, AURKA, AURKB, B2M, B3GNT2, B3GNT7, B4GALT1, BAALC, BAMBI, BBC3, BEX1, BHLHE41, BICD1, BIK, BMP2, BMP4, BMPER, BNIP3, BST2, BTG1, BTG2, C11orf96, C1orf105, C1orf115, C1orf21, C1orf56, C6orf141, CA12, CA2, CA4, CA8, CACNA2D2, CADM1, CALB1, CALB2, CALD1, CALM2, CAPN2, CAPN6, CAV1, CAV2, CAVIN3, CBR1, CBR3, CCBE1, CCDC3, CCDC34, CCDC80, CCKBR, CCL2, CCN1, CCN2, CCNB1, CCNB2, CCND1, CCND2, CCND3, CCNG2, CCPG1, CD200, CD47, CD48, CD55, CD9, CD99, CDA, CDC20, CDC42EP3, CDC42SE1, CDCA3, CDCA7L, CDCA8, CDH1, CDH11, CDH2, CDH6, CDK1, CDKN1A, CDKN1C, CDKN3, CDX1, CDX2, CDX4, CEBPA, CEBPD, CEBPZ, CENPA, CENPE, CENPF, CEP55, CERT1, CFAP95, CGA, CHCHD10, CHI3L2, CHN1, CHST2, CIMAP3, CITED2, CKB, CKS1B, CKS2, CLDN10, CLDN11, CLDN3, CLDN4, CLDN6, CLEC4D, CLIC5, CLSTN2, CLU, CLVS2, CNKSR3, CNMD, CNTNAP2, COCH, COL1A1, COL1A2, COL2A1, COL4A1, COL5A1, COL5A2, COL6A3, COL9A3, COLEC12, CPE, CRABP1, CRABP2, CREG1, CRH, CRHBP, CRIPTO, CRYAB, CRYM, CSF2RA, CSF3R, CSRP1, CST1, CST2, CST4, CTHRC1, CTNNB1, CTSL, CTSV, CXCL1, CXCL12, CXCL14, CXCR4, CYB5A, CYFIP2, CYP1B1, CYP26A1, CYP27A1, CYRIA, DAAM1, DAB2, DACT1, DBI, DCDC2, DDIT3, DDIT4, DDIT4L, DEFB1, DENND2C, DEPDC1, DGCR6, DIAPH2, DIO2, DIO3, DKK1, DKK2, DLGAP5, DLK1, DLX2, DLX5, DMD, DMRT1, DMRTA2, DNAJC1, DNAJC15, DOCK2, DOK4, DSEL, DSG3, DSP, DUSP2, DUSP4, DUSP6, DUT, DYNC1I1, DYNLT3, ECM1, EDA, EDN1, EDNRB, EFEMP1, EFNA1, EGLN3, EGR1, EGR2, EIF4EBP1, EIF5A, ELF3, EMB, EMC10, EMP3, ENC1, ENG, ENO2, ENPEP, ENTPD3, EOMES, EPAS1, EPB41L2, EPB41L3, EPCAM, EPHA4, EPHB1, EPHB3, EPHB6, EPS8L2, EPSTI1, ERBB4, ERMN, ERP27, ERRFI1, ERVH48-1, EZR, F3, FABP5, FABP7, FAM110A, FAM162B, FAM184A, FAM20A, FAM24B, FAM43A, FAM89A, FBXO2, FBXO32, FDX1, FEZ1, FEZ2, FFAR4, FGF13, FGF17, FGF19, FGF9, FGFBP1, FGFBP3, FGFR1, FLRT3, FLT1, FMOD, FN1, FOLR1, FOS, FOSL1, FOXA2, FOXC1, FOXF1, FOXH1, FREM1, FRG2C, FRZB, FST, FTL, FUT8, FXYD3, FXYD4, FXYD6, FZD7, GABRB2, GABRP, GAD1, GADD45A, GADD45B, GADD45G, GAL, GAP43, GAS1, GATA2, GATA3, GATA6, GCLM, GCNT1, GDF3, GDF6, GFPT2, GFRA1, GGH, GJA1, GJA4, GJD2, GLB1, GLDN, GLIPR2, GLRX, GMPR, GNA14, GNG11, GOLM1, GPC3, GPR157, GPRC5A, GPRC5C, GPX2, GREM1, GREM2, GRHL1, GRHL2, GRP, GSC, GSTA1, GSTA2, GSTA4, GSTM3, GSTO1, GTSE1, GUCY1A1, GYPB, GYPC, H1-0, H1-2, H1-3, H2AC6, H2AJ, H4C3, HAND1, HAND2, HAPLN1, HAS2, HBG2, HEBP1, HES1, HES2, HES4, HESX1, HEY1, HEY2, HGF, HHEX, HHIP, HJURP, HLA-DQB1, HLA-DRB1, HLA-G, HMGB2, HMGCS1, HMMR, HMOX1, HNF1B, HOXA1, HOXA10, HOXA7, HOXA9, HOXB2, HOXB4, HOXB5, HOXB6, HOXB7, HOXB8, HOXB9, HOXC6, HOXC8, HOXC9, HPGD, HPSE, HS3ST1, HSPA8, HSPB1, HSPB8, HSPD1, HTRA1, HVCN1, ID1, ID2, ID3, ID4, IDH1, IER2, IER3, IFI16, IFI6, IFITM3, IGDCC3, IGF1, IGF2, IGFBP3, IGFBP4, IGFBP5, IGFBP7, IQGAP2, IRX1, IRX2, IRX3, IRX5, IRX6, ISL1, ITGA2, ITGA5, ITGA6, ITGAV, ITM2A, ITM2B, JAG1, JPT1, JUN, KANK4, KCNG1, KCNJ13, KCNK10, KCNK12, KCNMA1, KCNMB1, KCNN4, KCNV1, KCTD12, KDR, KHDRBS3, KIAA0040, KIF23, KIF5B, KLF5, KNSTRN, KPNA2, KRT18, KRT19, KRT23, KRT7, KRT8, KRT80, L1TD1, LAMA4, LAYN, LBH, LCP1, LEF1, LEFTY1, LEFTY2, LGALS1, LGI1, LGI2, LGR5, LHFPL6, LHX1, LHX2, LIFR, LIMA1, LIMCH1, LIX1, LMNA, LMO1, LMO2, LMO4, LMOD2, LOX, LOXL1, LRAT, LRATD1, LRP2, LRRC32, LRRN1, LRRN3, LRRTM1, LTB, LUM, LURAP1L, LY6E, LYPD1, LYPD6B, LZTS1, MAB21L2, MACIR, MACROH2A2, MAFB, MANBA, MAP1B, MAP2, MBNL2, MCC, MDFI, MDK, MEIS2, MEIS3, MESD, MESP1, MESP2, MEST, MFAP4, MFGE8, MGLL, MGST2, MIXL1, MKI67, MKRN1, MLLT3, MLPH, MMP2, MMP23B, MMP9, MOBP, MOK, MPC2, MPP1, MPZL1, MROH8, MRS2, MSMO1, MSX1, MSX2, MT-ND4, MT1E, MT1F, MT1G, MT1H, MT1M, MT1X, MT2A, MTUS2, MUC15, MUCL1, MXRA5, MXRA8, MYC, MYL12B, MYL4, MYL7, MYL9, MYLIP, MYO10, MYOCD, NANOG, NANOS3, NAP1L3, NASP, NDC80, NDRG2, NEB, NEBL, NECAB1, NECTIN2, NECTIN4, NEFM, NES, NETO2, NFE2L3, NKAIN4, NKD1, NKX1-2, NKX2-5, NMRK2, NMU, NNAT, NODAL, NOG, NPC2, NPM1, NPNT, NPPB, NPR3, NPY, NPY1R, NR0B1, NR2F1, NR2F2, NRG1, NRG2, NRK, NRP2, NSG1, NTF3, NTM, NTS, NUCB2, NUCLEOLIN, NUDT11, NUDT4, NUF2, NUSAP1, ODAM, ODC1, OLFML3, OTX2, P2RY6, PABIR3, PAG1, PALLD, PAPPA, PAPPA2, PAQR8, PAX2, PBK, PCDH17, PCDH19, PCDH7, PCDH9, PCP4, PCP4L1, PCSK1N, PCSK9, PDGFA, PDGFRA, PDHB, PDK4, PDLIM1, PDLIM2, PDLIM7, PDPN, PEG10, PENK, PERP, PGF, PGM1, PHACTR1, PHACTR2, PHKG1, PHLDA1, PHLDA2, PHLDA3, PHOX2A, PIF1, PIM1, PIM2, PIMREG, PITX1, PITX2, PKDCC, PKM, PKP2, PLA2G2A, PLAAT3, PLAC9, PLBD1, PLD3, PLEKHF1, PLK1, PLK2, PLP1, PLSCR1, PLSCR2, PLXNA2, PMAIP1, PMEL, PMP22, PNP, PODXL, POSTN, POU5F1, PPARG, PPFIBP2, PPIC, PPP1R14C, PPP1R2, PPP2R2B, PRAC1, PRAC2, PRC1, PRDM1, PRDX4, PRKAR2B, PRPH, PRR15, PRRG4, PRRX1, PRSS1, PRSS12, PRSS23, PRSS35, PRTG, PSIP1, PSRC1, PSTPIP2, PTCH1, PTGR1, PTGS2, PTHLH, PTN, PTPRS, PTS, PTTG1, PYCARD, PYDC1, QPCT, RAB11FIP1, RAB15, RAB17, RAB25, RAB31, RAB3B, RAMP1, RARRES2, RASD1, RASGEF1B, RASGRP1, RASL11B, RBFOX1, RBP1, RCSD1, RDX, RERG, REXO2, RGS13, RGS16, RGS2, RGS4, RGS5, RHOB, RHOBTB3, RHOU, RIPOR2, RIPPLY3, RORB, RPL22L1, RPP25, RPRM, RPS27L, RRM2, RSPO3, S100A10, S100A11, S100A13, S100A3, S100A4, S100A6, S100A9, S1PR3, SACK1D, SAMD11, SAT1, SBSPON, SC5D, SCG3, SCG5, SCGB3A2, SCPEP1, SCT, SCUBE3, SDC2, SDC4, SELENOM, SELENOP, SEMA3E, SEMA5A, SEMA6A, SEMA6D, SERINC5, SERPINB9, SERPINE2, SERPINF1, SESN3, SFN, SFRP1, SFRP2, SGK1, SGO2, SH2D4A, SH3BP5, SH3KBP1, SHD, SHISA3, SHISAL2B, SLC12A2, SLC16A10, SLC16A3, SLC16A6, SLC20A2, SLC25A18, SLC2A1, SLC2A3, SLC39A2, SLC3A2, SLC40A1, SLC7A11, SLC7A2, SLC7A5, SLC7A8, SLC8A1, SLCO2A1, SLITRK6, SLPI, SMAGP, SMOC1, SNAI1, SNAI2, SOCS1, SOCS2, SOCS3, SORBS2, SOSTDC1, SOWAHA, SOX11, SOX15, SOX17, SOX2, SOX21, SOX4, SOX6, SOX7, SOX9, SP5, SP6, SPARCL1, SPATS2L, SPHK1, SPINK1, SPINT2, SPNS2, SPP1, SPRY1, SPSB2, SPTSSB, SRY, SSBP3, SST, SSTR2, STARD10, STC1, STMN2, STOM, SUSD3, SYT1, TAC1, TAC3, TACC1, TACR1, TACSTD2, TAGLN, TAGLN2, TBCA, TBX2, TBX3, TBXT, TCEA1, TCIM, TDO2, TENT5B, TERF1, TFAP2A, TFAP2B, TFAP2C, TFPI, TFPI2, TGFBI, TGM2, THY1, TINAGL1, TM4SF18, TM7SF2, TMEM100, TMEM123, TMEM150C, TMEM37, TMEM52B, TMEM54, TMEM64, TMEM88, TMOD1, TMPRSS11E, TMSB10, TMSB15A, TMSB4X, TMT1A, TNC, TNFRSF11B, TNFRSF12A, TNFRSF19, TNFSF15, TNNI1, TNNI3, TNNT1, TNNT2, TNS4, TOP2A, TPD52, TPD52L1, TPM1, TPST2, TPX2, TRABD2B, TRDN, TRH, TRIM55, TRIML2, TRPA1, TRPV2, TSC22D1, TSPAN5, TTC3, TTN, TTR, TUBA1A, TUBA4A, TUBB2A, TUBB2B, TUBB6, TWIST1, TYROBP, UACA, UBASH3B, UBE2C, UBE2J1, UBE2S, UGP2, UMODL1, UNC5B, UPK2, UPP1, URAD, USP18, USP44, UTS2, VAMP8, VASH2, VCAM1, VCAN, VGF, VIM, VIPR2, VRTN, VSNL1, VWA5A, WFDC2, WLS, WNT2, WNT4, WNT5A, WNT5B, WNT6, YPEL2, ZAP70, ZEB1, ZEB2, ZFHX3, ZFHX4, ZFP36L1, ZFP36L2, ZIC1, ZIC2, ZNF503, ZNF703, ZNF804A

Column: elife-59445-data3.xlsx-Gast_ref_sharedHVGs-Unnamed_8
Caption: Shared highly variable genes (HVGs) between gastruloid and reference datasets used for average gene expression correlation, and correlation values
Genes (1084): AASS, ABCA1, ABCA7, ABCG2, ABHD12B, ABLIM1, ACADL, ACAT2, ACKR3, ACO1, ACP3, ACTA1, ACTA2, ACTC1, ACTG2, ADAMTS1, ADAMTS18, ADAMTS6, ADAMTS9, ADAMTSL4, ADM, AFAP1L2, AFP, AHNAK, AIF1L, AK4, AKAP12, AKR1C3, ALCAM, ALDH1A2, ALPK2, ALX1, AMER2, AMIGO2, AMOT, AMOTL2, ANG, ANGPT1, ANGPT2, ANKRD1, ANKS1A, ANXA1, ANXA2, ANXA3, ANXA4, AOPEP, AP1S1, AP1S2, APLNR, APOA2, APOBEC3G, APOC1, ARHGAP10, ARHGAP11A, ARHGAP18, ARHGAP24, ARHGAP28, ARHGAP29, ARID5B, ARL15, ARL4A, ARL4C, ARL4D, ARL6IP1, ARMCX3, ASNS, ASPM, ASRGL1, ATF3, ATOH8, ATP1B1, ATP2B1, ATP2B4, ATP8A1, AURKA, AURKB, B2M, B3GNT2, B3GNT7, B4GALT1, B4GALT6, BAALC, BACH2, BAMBI, BBC3, BCAT1, BCL2L11, BEND4, BEX1, BEX5, BICD1, BIK, BMP2, BMP4, BMPER, BNIP3, BOC, BST2, BTG2, BUB1, C11orf96, C1orf105, C1orf115, C1orf21, C1orf56, CA12, CA2, CA8, CACHD1, CACNA2D2, CADM1, CALB1, CALB2, CALD1, CAMK2N1, CAMKK2, CAPN2, CAPN6, CAV1, CAVIN3, CBR1, CCBE1, CCDC112, CCDC3, CCDC34, CCKBR, CCL2, CCN1, CCN2, CCNB1, CCNB2, CCND1, CCND2, CCND3, CCNE2, CCNG2, CCNI2, CCPG1, CD1D, CD200, CD47, CD48, CD55, CD9, CD99, CDA, CDC20, CDC42EP3, CDC50A, CDCA3, CDCA7L, CDH1, CDH10, CDH11, CDH2, CDH7, CDK1, CDK6, CDKN1A, CDKN1C, CDON, CDX1, CDX2, CDX4, CEBPA, CEBPD, CEBPZ, CENPA, CENPE, CENPF, CEP85L, CERT1, CFAP95, CGN, CGNL1, CHI3L2, CHN2, CHST2, CIMAP3, CITED2, CKAP2L, CKB, CKS2, CLDN10, CLDN11, CLDN3, CLDN4, CLDN6, CLIC3, CLIC5, CLSTN2, CLU, CNKSR3, CNMD, CNTNAP2, COCH, COL1A1, COL1A2, COL23A1, COL25A1, COL2A1, COL4A1, COL5A1, COL5A2, COL9A3, COLEC12, COMT, CRABP1, CRABP2, CREG1, CRH, CRHBP, CRIPTO, CRYAB, CRYBA4, CRYM, CSF2RA, CSRP1, CST1, CST4, CTHRC1, CTNNB1, CTSK, CTSL, CTSV, CTTNBP2, CUZD1, CXCL1, CXCL12, CXCL14, CXCR4, CYB5A, CYP1B1, CYP26A1, CYP27A1, CYRIA, DAAM1, DAB2, DACT1, DBI, DDIT3, DDIT4, DDIT4L, DENND2C, DEPDC1, DEPTOR, DGCR6, DIAPH2, DIO2, DIO3, DIPK2A, DKK1, DLC1, DLG2, DLGAP4, DLGAP5, DLK1, DLL1, DLL3, DLX2, DLX5, DLX6, DMD, DMRTA2, DNAJC1, DNAJC15, DNMT3B, DOCK2, DOK4, DPF3, DPPA4, DPYSL3, DSEL, DSP, DSTN, DTL, DTX4, DUSP2, DUSP4, DUSP6, DUT, DYNC1I1, DYNLT3, EBF2, EDN1, EDNRB, EEIG2, EFEMP1, EFNA1, EFNA5, EFNB2, EGLN3, EGR1, EIF4EBP1, ELAVL2, ELF3, EMP3, EN1, ENC1, ENDOD1, ENG, ENO2, ENPEP, ENTPD4, EOMES, EPAS1, EPB41L2, EPB41L3, EPCAM, EPHA4, EPHA7, EPHB1, EPHB3, EPS8L2, EPSTI1, ERMN, ERP27, ERRFI1, ERVH48-1, ETV1, EXPH5, EZR, FABP7, FAM111B, FAM13A, FAM162A, FAM162B, FAM184A, FAM20A, FAM43A, FAM89A, FBN2, FBXO2, FBXO32, FEZ1, FEZ2, FEZF1, FFAR4, FGF10, FGF13, FGF17, FGF19, FGF9, FGFBP1, FGFBP3, FGFR1, FHL1, FIGN, FLRT3, FN1, FOLR1, FOS, FOSL1, FOSL2, FOXF1, FOXH1, FREM2, FRMD6, FRZB, FST, FUT8, FXYD4, FXYD6, FZD7, G2E3, GABRB3, GABRP, GAD1, GADD45A, GADD45B, GADD45G, GAL, GAP43, GAS1, GATA2, GATA3, GATA6, GCHFR, GCLM, GCNT1, GDF3, GDF6, GDPD2, GFPT2, GFRA1, GGH, GJA1, GLB1, GLIPR2, GLRX, GMPR, GNAI1, GOLIM4, GOLM1, GPC3, GPM6B, GPR157, GPRC5A, GPRC5C, GPRIN3, GPX2, GRAP2, GREM2, GRHL1, GRHL2, GRP, GSTA1, GSTA2, GSTA3, GSTA4, GSTM3, GSTO1, GUCY1A1, GYPC, GZMK, H1-0, H1-2, H2AC6, H2AJ, H2BC12, H4C3, HAND1, HAND2, HAPLN1, HAS2, HDAC9, HDIP1, HEBP1, HES1, HES4, HESX1, HEY1, HEY2, HGF, HJURP, HLA-DQB1, HLA-DRA, HLA-DRB1, HLA-G, HMGB2, HMGCS1, HMMR, HMOX1, HOXA1, HOXA10, HOXA9, HOXB2, HOXB3, HOXB4, HOXB5, HOXB6, HOXB7, HOXB8, HOXB9, HOXC6, HPGD, HPSE, HS3ST1, HSPA8, HSPB1, HSPB8, HSPD1, HTR1E, HTRA1, HVCN1, HYCC1, ID1, ID2, ID3, ID4, IDO1, IER2, IER3, IFI16, IFI6, IGDCC3, IGF1, IGF2, IGFBP3, IGFBP4, IGFBP5, IGFBP7, IL17RE, IL6ST, INSIG1, IQGAP2, IRX2, IRX3, ISL1, ISM1, ITGA5, ITGA6, ITGAV, ITGB1, ITGB8, ITM2A, ITM2B, JADE1, JADE3, JAG1, JAKMIP1, JARID2, JCAD, JUN, JUP, KALRN, KANK1, KANK4, KCNG1, KCNH5, KCNJ12, KCNJ13, KCNK1, KCNK12, KCNK17, KCNMA1, KCNMB1, KCNN4, KCTD12, KDM7A, KDR, KIAA0040, KIAA1217, KIF14, KIF1A, KIF21A, KIF23, KIF5B, KIFAP3, KIFC1, KIT, KLF5, KLF7, KLKB1, KPNA2, KRT16, KRT7, L1TD1, LAMA4, LBH, LCK, LCP1, LDB2, LEF1, LEFTY1, LEFTY2, LGALS1, LGR5, LHFPL6, LHX1, LIFR, LIMA1, LIMCH1, LITAF, LIX1, LMNA, LMO1, LMO4, LMOD2, LNX1, LOXL1, LPAR4, LPAR6, LPIN1, LRAT, LRRC23, LRRC32, LRRN1, LSAMP, LUM, LURAP1L, LY6E, LYPD1, LYPD6B, LYSMD2, LZTS1, MACIR, MACROH2A2, MAD2L2, MAF, MAFB, MAGI3, MANBA, MANEA, MAP1B, MARK1, MARVELD3, MBNL3, MCC, MCHR1, MDFIC, MEIS1, MEIS2, MESD, MESP1, MESP2, MEST, MFAP4, MFGE8, MGST2, MITF, MIXL1, MKI67, MKRN1, MLLT3, MMD, MME, MMP2, MMP23B, MOK, MPC2, MPP1, MPZL1, MRS2, MSMO1, MSX1, MSX2, MT-ND6, MT1E, MT1F, MT1G, MT1H, MT1X, MT2A, MTSS1, MTUS2, MVD, MXI1, MXRA5, MXRA8, MYC, MYL12B, MYL4, MYL7, MYL9, MYLIP, MYO10, MYOCD, NANOG, NANOS3, NAP1L3, NASP, NAV2, NCALD, NDC80, NDRG2, NECAB1, NECTIN2, NECTIN4, NEDD9, NEFM, NES, NETO2, NEXN, NFE2L3, NFKBIA, NKAIN4, NKD1, NKX2-5, NLGN4X, NMRK2, NMU, NODAL, NOG, NOX4, NPC2, NPFF, NPM3, NPNT, NPPB, NPY, NPY1R, NQO2, NRCAM, NRG2, NRK, NRP1, NRP2, NSG1, NTF3, NTM, NTS, NUAK1, NUCLEOLIN, NUDT11, NUDT4, NUDT8, NUF2, NUSAP1, ODAM, ODC1, OLFM1, OLFML3, OSBPL9, OTOR, OTX2, P2RY6, PABIR3, PAG1, PALLD, PAQR8, PBK, PCDH10, PCDH17, PCDH19, PCDH7, PCSK1N, PDCD2, PDCD4, PDGFA, PDGFRA, PDK4, PDLIM1, PDPN, PEG10, PENK, PERP, PGF, PGM1, PHACTR1, PHC1, PHLDA1, PHLDA2, PHLDA3, PHLDB2, PHOX2A, PIF1, PIK3R1, PIM1, PIM2, PIMREG, PITX1, PITX2, PKDCC, PKP2, PLA2G2A, PLA2G4C, PLAAT3, PLAC9, PLBD1, PLD3, PLK1, PLK2, PLP1, PLSCR1, PLXNA2, PMAIP1, PMP22, PNP, PODXL, POLR3G, POSTN, POU3F1, POU5F1, PPARG, PPFIBP2, PPIC, PPP1R17, PPP1R2, PPP1R3B, PPP2R2B, PRAC1, PRAC2, PRC1, PRDM1, PRDM6, PRICKLE2, PRKAR2B, PRLR, PRODH, PRPH, PRR15, PRRG4, PRRT4, PRRX1, PRSS12, PRSS22, PRSS23, PRSS35, PRTG, PSIP1, PSORS1C2, PSRC1, PSTPIP2, PTAR1, PTCH1, PTCHD1, PTN, PTPRS, PTPRZ1, PTS, PTTG1, PWWP3B, PYCARD, PYDC1, QDPR, RAB11FIP1, RAB15, RAB17, RAB25, RAB31, RAB38, RAB3B, RABGAP1L, RACGAP1, RADX, RAMP1, RARRES2, RASD1, RASGEF1B, RASGRP1, RASGRP3, RASL11B, RBFOX1, RBM24, RBP1, RCSD1, RDX, RESF1, RGS13, RGS16, RGS2, RGS3, RGS4, RGS5, RHOB, RHOBTB3, RHOU, RIMKLA, RIPOR2, RND3, RNF152, RNF43, ROR2, RPL22L1, RPP25, RPRM, RPS27L, RPS6KA5, RPUSD3, RRM2, RSPO3, RUBCNL, RUNX1, S100A10, S100A11, S100A4, S100A6, S1PR3, SACK1D, SACS, SALL1, SAMD11, SAT1, SBSPON, SC5D, SCG5, SCGB3A2, SCPEP1, SCT, SCUBE3, SDC2, SDC4, SELENOM, SELENOP, SEMA3C, SEMA5A, SEMA6A, SEMA6D, SERHL2, SERINC5, SERPINB9, SERPINE2, SERTAD4, SESN3, SFN, SFRP1, SFRP2, SGK1, SGK2, SH2D4A, SH3BP5, SH3KBP1, SHD, SHISA3, SHISA6, SHISAL2B, SHROOM3, SKAP2, SLC12A2, SLC16A10, SLC16A3, SLC16A6, SLC20A2, SLC29A1, SLC2A1, SLC2A3, SLC39A2, SLC39A8, SLC3A2, SLC40A1, SLC4A8, SLC7A11, SLC7A2, SLC7A3, SLC7A5, SLC7A8, SLC8A1, SLCO2A1, SLFN5, SLITRK4, SLPI, SMAD9, SMAGP, SMARCA2, SMTNL2, SNAI1, SNAI2, SNAPC1, SOCS1, SOCS2, SOCS3, SOCS4, SORBS2, SOSTDC1, SOWAHA, SOX11, SOX15, SOX17, SOX2, SOX3, SOX4, SOX7, SOX9, SP5, SP6, SPARCL1, SPART, SPATS2L, SPHK1, SPIN4, SPINT2, SPNS2, SPP1, SPRY1, SPSB2, SPTSSB, STARD10, STC1, STMN2, STOM, SUCO, SULF1, SULF2, SVIP, SYT1, SYT7, TAC3, TACC1, TACSTD2, TAGLN, TAGLN2, TANC2, TBC1D9, TBCA, TBX3, TBX6, TBXT, TCEA1, TCEAL2, TCEAL7, TCEAL9, TCERG1L, TCF4, TCIM, TENT5B, TERF1, TFAP2A, TFAP2B, TFAP2C, TFPI, TFPI2, TGFBI, THRB, THY1, TINAGL1, TM4SF18, TM7SF2, TMC5, TMEM123, TMEM132B, TMEM150C, TMEM37, TMEM54, TMEM64, TMEM88, TMOD1, TMPRSS11E, TMSB15A, TMT1A, TMTC1, TNC, TNFRSF11A, TNFRSF11B, TNFRSF12A, TNFRSF19, TNNI3, TOP2A, TP63, TPD52, TPD52L1, TPM1, TPST2, TPX2, TRDN, TRH, TRIM2, TRIM38, TRIM55, TRIML2, TRMT9B, TRPM7, TRPV2, TSC22D1, TSC22D3, TSHZ3, TSPAN5, TTC39B, TTYH1, TUBA1A, TUBA4A, TUBB2A, TUBB2B, TUBB6, UACA, UBASH3B, UBE2C, UBE2J1, UBE2S, UGP2, UNC5B, UNC5C, UPK2, UPP1, URAD, USP18, USP44, VAMP8, VASH2, VCAN, VGF, VGLL1, VIM, VIPR2, VRTN, VSNL1, VTCN1, WASL, WDHD1, WFDC2, WIPF1, WLS, WNT2, WNT4, WNT5A, WNT5B, WNT6, WT1, WWTR1, YPEL2, YPEL5, ZAP70, ZEB2, ZFHX3, ZFP36L1, ZFP36L2, ZIC2, ZIC3, ZIC5, ZMAT4, ZNF165, ZNF467, ZNF503, ZNF703

Column: elife-59445-data3.xlsx-Gast_ref_sharedHVGs-Unnamed_9
Caption: Shared highly variable genes (HVGs) between gastruloid and reference datasets used for average gene expression correlation, and correlation values
Genes (516): ABCA1, ABLIM1, ACTA1, ACTA2, ACTC1, ACTG2, ADAMTS5, ADAMTS6, ADAMTS9, ADRA2A, AK4, AKAP12, ALCAM, ALPK2, AMIGO2, ANGPT2, ANGPTL4, ANKRD1, ANO4, ANXA1, AP1S2, APOA2, ARID5B, ARL4D, ASPM, ATF3, ATP12A, ATP1B1, ATP2B1, ATP2B4, ATP6V0D2, B2M, B3GNT7, BAMBI, BEND4, BHLHE41, BMP2, BST2, BTG1, CA4, CA8, CACHD1, CADM1, CALB1, CALB2, CALD1, CALM2, CAPN6, CARD6, CAV1, CAV2, CCL2, CCN1, CCN2, CCND1, CCND2, CDA, CDH11, CDH2, CDH6, CDKN1A, CDKN1C, CDKN2C, CDX2, CENPF, CGA, CHI3L2, CHST2, CHST9, CLDN10, CLDN11, CLIC3, CLIC5, CLSTN2, CLU, CMAS, CNKSR3, CNR1, COCH, COL1A1, COL1A2, COL23A1, COL25A1, COL4A1, COL5A1, COL5A2, COL6A3, COMT, CPE, CPEB4, CRABP2, CREB5, CRHBP, CRIPTO, CROT, CRYAB, CRYM, CSRP1, CST1, CST4, CTHRC1, CTSK, CTSV, CXCL1, CXCL12, CXCL14, CYP1B1, CYP26A1, CYRIA, DAB2, DCDC2, DCLK1, DCN, DDIT4, DENND2C, DEPTOR, DIO2, DKK1, DKK2, DLC1, DNAJC15, DOCK2, DPYSL3, DST, DTL, DUSP2, DUSP4, DUSP6, DYNLT3, ECM1, EDN1, EGLN3, EGR1, ELF3, ELL2, EMP3, ENG, ENO2, ENPEP, EPAS1, EPB41L3, EPHA4, EPHB6, ESRRB, ETS1, ETV1, EXPH5, F3, FABP5, FABP7, FAM110A, FAM13A, FAM43A, FBXO32, FDX1, FGF4, FGF9, FHL1, FILIP1L, FLRT3, FLT1, FMOD, FN1, FOXA2, FOXF1, FOXH1, FRMD6, FRY, FRZB, GABRQ, GADD45G, GALNT18, GAS1, GAS2L3, GATA6, GCNT1, GCNT4, GDF3, GJA1, GLIPR2, GLRX, GNA14, GNG11, GOLIM4, GPC3, GPNMB, GPRC5A, GPRC5C, GPX2, GREM1, GREM2, GRHL2, GRIK2, GSTA2, GSTO1, HAND1, HAND2, HAPLN1, HAS2, HDAC9, HES1, HES2, HEY1, HHIP, HLA-DQB1, HLA-G, HMGCS1, HNF1B, HOXA10, HOXA9, HPGD, HSPB1, HSPB8, HTR7, HTRA1, ID2, ID3, ID4, IDH1, IER3, IFFO1, IFI16, IFI6, IFITM1, IGFBP3, IGFBP4, IGFBP5, IGFBP7, INPP4B, INPP5D, IQGAP2, IRAG1, ITGA1, ITGA2, ITGAV, ITGB5, ITGB8, JAG1, JUN, KALRN, KANK1, KCNMA1, KCNMB1, KCNN4, KCNV1, KDELR3, KDR, KIAA0040, KIF21A, KIF26B, KIT, KLF5, KLF7, KRT23, KRT7, KRT80, LAMA4, LAMC2, LBH, LDB2, LEFTY2, LGALS1, LIFR, LITAF, LMO7, LMOD1, LOX, LOXL1, LPAR6, LRATD1, LRP2, LRRC17, LRRC2, LRRC32, LRRC38, LRRN1, LSAMP, LUM, LURAP1L, MACC1, MAP1B, MAP2, MBNL3, MEIS1, MEST, MFAP4, MFGE8, MGLL, MITF, MKX, MLPH, MME, MMP2, MMP9, MOBP, MPP1, MT1F, MT1G, MT1H, MT1X, MT2A, MTSS1, MTUS1, MUC15, MUCL1, MVD, MXRA5, MYC, MYL9, MYLIP, NANOG, NDRG2, NES, NEXN, NMU, NODAL, NOG, NPR3, NR2F1, NRCAM, NREP, NRP1, NTM, NUAK1, NUCB2, OLFML3, OTX2, PABIR3, PAG1, PALLD, PAMR1, PAPPA, PAX8, PCDH18, PCDH19, PCDH7, PDGFA, PDGFRA, PDLIM2, PDLIM7, PDPN, PEG10, PENK, PGF, PHACTR2, PHLDA1, PHLDA2, PHLDB2, PIM1, PIM2, PIMREG, PITX1, PLA2G2A, PLEKHF1, PLK1, PLOD1, PLP1, PMAIP1, PODXL, POSTN, POU5F1, PRDM1, PRDM14, PRELP, PREX2, PRICKLE2, PRLR, PRODH, PRRX1, PRSS23, PTGER3, PTGS2, PTHLH, PTPRN, PWWP3B, PYDC1, QPCT, RAB3B, RAMP1, RARRES2, RASD1, RASGEF1B, RBM24, RBP1, RESF1, RGS13, RGS2, RGS3, RGS4, RHOBTB3, RND3, RNF152, RORB, RPS4Y1, RPS6KA5, RRM2, RSPO3, S100A4, S100A6, S100A9, S1PR3, SACK1D, SALL1, SAT1, SATB2, SCGB3A2, SCN3B, SCN9A, SDC2, SELENOP, SEMA3C, SEMA5A, SEMA6D, SERPINB9, SERPINE2, SESN3, SFRP1, SGK1, SHC4, SHROOM3, SKIL, SLC12A2, SLC1A2, SLC28A3, SLC36A2, SLC40A1, SLC4A8, SLC5A3, SLC7A11, SLC7A3, SLC7A8, SLC8A1, SLCO2A1, SLFN5, SLITRK4, SMAD9, SNAI2, SOCS1, SOCS3, SORBS1, SORBS2, SOX11, SOX15, SOX17, SOX2, SOX4, SOX9, SP6, SPARCL1, SPHK1, SPP1, STC1, STMN2, STOM, SULF1, TACSTD2, TAGLN, TBX3, TBXT, TCF4, TCIM, TENT5C, TFAP2C, TFPI, TFPI2, TGFBI, TGM2, THBS2, THY1, TLR4, TM4SF18, TMEM37, TMOD1, TMSB4X, TMTC1, TNC, TNFRSF11B, TNFRSF12A, TNFRSF19, TNFSF15, TNS4, TP63, TPBG, TPST2, TRIM2, TRIM55, TRPA1, TRPC6, TRPV2, TSC22D3, TSHZ3, TSPAN5, TTN, TUBA1A, TUBA4A, UACA, UBE2C, VASH2, VAT1L, VCAN, VIM, VSNL1, VWA5A, WFDC1, WNT2, WNT5A, WT1, YPEL2, ZC3HAV1, ZEB1, ZEB2, ZFP36L2, ZIC2, ZIC3, ZNF703, ZNF804A

Column: elife-59445-data3.xlsx-Gast_ref_sharedHVGs-Unnamed_10
Caption: Shared highly variable genes (HVGs) between gastruloid and reference datasets used for average gene expression correlation, and correlation values
Genes (370): ABCG2, ACKR3, ACTA1, ACTA2, ACTC1, ACVRL1, ADAMTS1, ADAMTS18, ADAMTS6, ADAMTS9, ADM, ADRA2A, AFP, ALDH1A2, ALPK2, ANGPT1, ANKRD1, ANKRD45, ANXA1, APLNR, APOA2, ARHGAP15, ATP12A, ATP6V0D2, BACE2, BCHE, BHLHE41, BMP2, BMP4, BMPER, BTG1, CA12, CCBE1, CCDC160, CCKBR, CCL2, CCN1, CCND2, CCR1, CD200, CD55, CDH11, CDH18, CDH2, CDKN1A, CDKN1C, CDX2, CEBPD, CER1, CGA, CHRNA9, CITED2, CLDN10, CLDN4, CLIC3, CNTN5, CNTNAP2, COL11A1, COL1A1, COL1A2, COL2A1, COL4A1, COL5A1, COL5A2, COL6A3, CRABP1, CREB5, CRYAB, CRYM, CTHRC1, CTSL, CTSV, CXCR4, DAAM1, DAB2, DCDC2, DEFB1, DENND2C, DIO2, DKK1, DLC1, DLK1, DLL1, DNAH6, DNMT3B, DPYSL3, EBF2, ECM1, EDN1, EFEMP1, EFNA1, EFNA5, EFNB2, ELAPOR1, ENPEP, EOMES, EPAS1, EPHB6, ERBB4, ETS2, EXPH5, EZR, F3, FAM110A, FAM20A, FAM43A, FBXO32, FDX1, FGD4, FGD6, FGF17, FILIP1L, FLRT3, FLT1, FMOD, FN1, FOLR1, FOS, FOXA1, FREM2, FSHR, FST, FZD7, GABRB3, GABRG3, GABRP, GADD45B, GADD45G, GATA3, GDF3, GLIPR1L1, GLIS3, GNAI1, GPC3, GREB1L, GREM1, GREM2, GRHL1, GSC, GSTO1, GUCY1A2, HAND1, HAND2, HAPLN1, HES2, HESX1, HEY1, HGF, HPGD, HSPB8, HTR1E, HTRA1, ID1, ID2, ID3, IER2, IER3, IFI16, IGDCC3, IGF1, IGFBP3, IGFBP7, INSIG1, ISL1, ISM1, ITGA1, ITGA2, ITM2A, ITM2B, KANK4, KCNH5, KCNMA1, KCNN4, KCTD12, KIAA1217, KIF21A, KIF26B, KRT18, KRT23, KRT7, KRT8, KRT80, LAMA4, LEFTY1, LEFTY2, LGALS1, LGI1, LGR5, LHX1, LIMCH1, LITAF, LMF1, LOX, LRP2, LRRC4C, LRRN3, LRRTM4, LSAMP, LURAP1L, MAGI2, MATN3, MBNL2, MBNL3, MCC, MESP1, MEST, MGLL, MKX, MLLT3, MSX2, MT1X, MTUS1, MUC15, MXRA8, MYL7, MYL9, MYOCD, MYOZ1, NANOG, NANOS3, NAP1L3, NBEA, NCALD, NDST3, NEBL, NEDD9, NEXN, NKAIN2, NOG, NPNT, NPPB, NPY, NR2F2, NRG1, NRG2, NRIP1, NRXN1, NTS, OTX2, PAG1, PALLD, PAPPA, PCDH17, PCDH7, PCDH8, PCDH9, PCP4, PCSK9, PDE4D, PENK, PGF, PHLDA2, PHLDB2, PIEZO2, PITX1, PITX2, PLA2G4A, PLAC9, PLCL1, PLEKHF1, PLK2, PMAIP1, PMP22, PODXL, POSTN, POU5F1, PPARG, PRKCE, PRLR, PRODH, PRR15, PRRX1, PRSS23, PRSS35, PRTG, PTGR1, PTN, PTPRZ1, RAB11FIP1, RABGAP1L, RAMP1, RBM20, RBM24, RGS16, RGS2, RHOU, RIPOR2, RND3, RNF152, RPS6KA5, RSPO3, RUBCNL, RUNDC3B, S100A13, S100A4, S100A6, SAT1, SCN4A, SEMA3D, SEMA3E, SERPINE2, SEZ6L, SFRP1, SFRP2, SGK1, SH2D4A, SH3KBP1, SLC17A8, SLC40A1, SLC4A8, SLC7A14, SLC7A3, SLPI, SORBS1, SORCS1, SOX2, SOX6, SOX9, SP6, SPINK1, SPNS2, SPP1, SPTSSB, SST, STC1, SULF1, SV2C, SYT1, TAC3, TAGLN, TBX3, TCF4, TCF7L2, TDO2, TEX14, TFAP2A, TFAP2C, TFPI2, TGFBI, TGM2, TINAGL1, TLL1, TM4SF18, TMEM88, TMPRSS11E, TNC, TNFRSF19, TNFSF8, TNNI1, TNNT2, TRABD2B, TRDN, TRPA1, TTC29, TTR, TYROBP, UNC5C, USP44, VAMP8, VGLL1, VIM, VTCN1, WFDC1, WFDC2, WIPF1, WNT2, YPEL5, ZFHX3, ZNF385B, ZNF804A

Column: elife-59445-data6.xlsx-Reseed_up_down_genes-Downreulgated_and_upreuglated_genes_in_reseed_vs_gastruloid
Caption: Downregulated and upregulated genes, shared HVGs, and gene expression correlation values between reseed and gastruloids
Genes (506): ABCF1, ACIN1, ACO1, ACVR2B, ADSS2, AFDN, AIF1L, AK4, AKAP9, ALDH3A2, ANKRD11, ANP32E, AP1M2, APLP2, APP, APPL1, ARFGEF1, ARGLU1, ARID1A, ASCC3, ASNS, ASPM, ATG101, ATP1A1, ATP5IF1, ATP5PD, ATXN7L3B, AZIN1, B3GNT2, BASP1, BCLAF1, BDP1, BEX2, BOD1L1, BPTF, BRD4, BUB1B, CALB1, CANX, CARHSP1, CBR1, CBS, CBX1, CBX5, CCAR1, CCDC186, CCDC6, CCND2, CD9, CDA, CDC5L, CDH1, CDK11A, CDV3, CDYL, CEBPZ, CELF1, CENPE, CENPF, CEP350, CER1, CFAP20, CFAP36, CFAP97, CFDP1, CHD2, CHD4, CHMP2B, CKAP2, CLDN10, CLDN6, CLDN7, CLIC4, CLINT1, CLTC, CLU, CNMD, CNOT1, CNTNAP2, COCH, COX16, COX7C, CRABP1, CRIPTO, CTBP2, CTCF, CTSC, CTSV, CWF19L2, CXADR, CYP26A1, DBI, DCPH1, DDT, DDX17, DDX21, DDX46, DEK, DENR, DESI2, DHCR24, DHX36, DIAPH2, DICER1, DIO3, DLGAP5, DMKN, DNAJC21, DNMT1, DNMT3B, DPPA4, DPYSL3, DSP, DST, EIF3A, EIF4A1, EIF4G1, EIF5B, ELF2, ENAH, ENC1, EOMES, EPAS1, EPB41, EPCAM, EPRS1, ERICH1, ESRP1, ETV1, EZR, F11R, FAAP20, FAM133B, FAM162A, FBL, FCF1, FERMT2, FEZ1, FGF17, FGFBP3, FNBP1L, FST, FUS, G2E3, G3BP1, GABARAPL1, GABRB3, GAL, GATD3, GDF3, GGCT, GJA1, GNAS, GOLGA4, GOLGB1, GOT2, GSTT1, GTF2I, H1-2, H1-3, H1-4, H4C3, HACD3, HDGF, HDGFL3, HEBP2, HELLS, HERC2, HLA-C, HMGB3, HMGN5, HNRNPA3, HNRNPAB, HNRNPD, HNRNPU, HPGD, HSD17B4, HSP90AA1, HSP90AB1, HSP90B1, HSPB1, HSPD1, HSPH1, HUWE1, HYOU1, ICE1, ID1, IFITM1, IGF2BP2, IGFBP2, IGFBP3, ILF3, IPO5, IPO7, IQGAP1, ISL1, ITGB1, ITGB5, ITM2B, IVNS1ABP, JMJD1C, KAT7, KDM5B, KHDRBS1, KHDRBS3, KIF1A, KIF21A, KIF2A, KNOP1, KPNA4, KPNB1, L1TD1, LAMC1, LARS1, LBH, LIMA1, LIN28A, LMNB1, LMO4, LRPPRC, LRRN1, LUC7L3, MAD2L2, MAP1B, MARCKS, MARCKSL1, MATR3, MCM3, MDN1, MESD, MFAP4, MFGE8, MIDN, MIER1, MIF, MIXL1, MKI67, MLEC, MRPL23, MRPL57, MSH2, MSH6, MSX2, MT-ATP6, MT-ATP8, MT-CO1, MT-ND1, MT-ND2, MT-ND3, MT-ND4, MT-ND4L, MT-ND5, MYDGF, MYEF2, MYO10, MYSM1, NAA38, NANOG, NAP1L1, NARS1, NASP, NCBP3, NCKAP1, NDUFB4, NEFM, NIPBL, NLN, NOP58, NPM3, NQO2, NR6A1, NRDC, NT5DC2, NTS, NUCKS1, NUCLEOLIN, NUFIP2, OAZ2, OCIAD2, OGA, P3H2, PABPC1, PAK1, PARP1, PAWR, PBRM1, PBX1, PCBP1, PCBP2, PCDH10, PCM1, PDPN, PGM1, PHGDH, PIM2, PLA2G2A, PLAAT3, PLPP1, PLPP2, PLPP5, PMAIP1, PNISR, PNN, PNP, POLR3G, POU5F1, POU5F1B, PPP1R12A, PPP1R3B, PPP2R2A, PRKCI, PRKDC, PRP4K, PRPF6, PRRC2B, PRRC2C, PSAP, PSIP1, PSME1, PTBP3, PTN, PTP4A2, PTPN11, PTPRF, PTPRZ1, PUM1, PUM3, PYCARD, PYM1, QKI, QSER1, RAB11FIP1, RAB13, RAB15, RAB25, RAB3B, RAD21, RAD50, RALBP1, RANBP2, RARRES2, RBBP4, RBM25, RBM26, RBM27, RBM39, RBMS1, RBPJ, RCC2, REST, RIF1, RNF187, RNF213, RNMT, ROMO1, RPL17, RPS8, RPSA2, RRAS2, RRBP1, RTN3, RTN4, RYBP, SACS, SARAF, SCD, SCG3, SCGB3A2, SEMA6A, SEPHS1, SEPHS2, SERBP1, SERPINB9, SERPINE2, SESN3, SET, SF3B1, SF3B6, SFPQ, SFRP1, SFRP2, SHISAL2B, SHOC2, SLC16A1, SLC25A13, SLC38A1, SLC38A2, SLC39A10, SLC3A2, SLC4A7, SLC7A5, SLC7A8, SLF1, SLTM, SMAD5, SMARCA5, SMARCC1, SMC1A, SNU13, SOCS4, SON, SOX17, SOX2, SOX4, SPAG9, SPATS2L, SPINT2, SPTBN1, SRRM1, SRRM2, STAG2, STOM, STRBP, STT3B, SUDS3, SUPT16H, SUPT5H, SVBP, SYNE2, TAF15, TAGLN2, TAOK1, TARS1, TBCA, TBL1XR1, TCEA1, TCEAL4, TCF4, TCOF1, TDG, TEAD1, TERF1, TET1, TFAM, TFAP2A, TIMCC, TJP1, TLE1, TLE4, TM9SF3, TMEM54, TMOD3, TMPO, TNRC6B, TOMM7, TOP1, TOP2A, TOP2B, TP53BP1, TPD52, TPM3, TPR, TPX2, TRDN, TRIM24, TRIM28, TRIM71, TRIML2, TSTD1, TTF2, TUBB2A, TUBB2B, TUG1, U2AF1, U2SURP, UBE2K, UBE2V1, UBR5, UCHL1, UGP2, UPF2, UPF3B, UQCC3, USP34, USP44, USP48, USP7, USP9X, UTP4, VAT1, VCAN, VRTN, VSNL1, WAPL, WASL, WFDC2, WLS, XPO1, XRCC5, YBX3, YTHDC1, YWHAZ, YY1, ZC3H13, ZC3HAV1, ZFP36L1, ZFP42, ZIC2, ZMAT2, ZMYM2, ZNF207, ZNF326, ZNF638, ZNF770, ZPR1, ZRANB2

Column: elife-59445-data6.xlsx-Reseed_up_down_genes-Unnamed_7
Caption: Downregulated and upregulated genes, shared HVGs, and gene expression correlation values between reseed and gastruloids
Genes (310): ACAT2, ACTC1, AK6, ALDH2, ALG5, ANGPT2, ANXA2, ANXA6, APOC1, ARHGAP29, ARHGDIA, ARLN, ARPC2, ASNSD1, ATG101, ATP2B1, ATP5F1C, ATP5MC2, ATP5MJ, ATP5PB, BAALC, BAMBI, BIN1, BMP4, BOP1, BTF3, C1QBP, CAVIN3, CCDC167, CCDC80, CCT8, CD151, CD24, CD59, CD99, CDH11, CDK4, CDX2, CETN2, CFAP20, CFAP36, CFAP97, CFL1, CGNL1, CHCHD2, CHMP5, CIBAR1, CITED2, CKS1B, CLIC1, CNBP, CNIH1, COL1A1, COL3A1, COPE, COPS6, COPS8, COX7A2, COX7A2L, COXFA4, CRABP2, CRB2, CREG1, CXCR4, CYB5A, CYP27A1, DAB2, DAD1, DAP, DCAF13, DCPH1, DNAJC15, DOK4, DPM1, DUSP6, EBPL, EIF3E, EIF3I, EIF4A2, EMP3, ERCC1, ERG28, ESD, EXOSC8, FAAP20, FABP5, FAM89A, FBLN1, FDPS, FGF19, FKBP1A, FTH1, FXYD6, GABARAPL2, GABPB1, GGH, GLRX, GLRX3, GNG11, GNG5, GPRC5C, GPSM3, GPX4, GRAP2, GTF2A2, GTF3A, GUK1, GYPC, H2AZ1, HACD1, HACD3, HAND1, HAPLN1, HAS2, HDDC2, HEY1, HOPX, HOXB2, HOXB5, HOXB6, HOXB8, ID2, ID3, IDH2, IDI1, IER3IP1, IFI16, IFITM2, IFITM3, IFT22, IGF2, IGFBP4, IGFBP7, ILF2, ILK, ITM2C, KDELR2, KDR, KIFAP3, KRT18, KRT19, KRT8, LDHA, LIX1, LSM8, LUM, MACROH2A1, MACROH2A2, MAD2L1, MAGED2, MANF, MCRIP1, MCTS1, MDFI, MDK, MED31, MEST, MLLT11, MLLT3, MME, MPHOSPH6, MPST, MRPL39, MRPL40, MRPL50, MRPL57, MRPS6, MSX1, MT1X, MYDGF, MYL12A, MYL4, MYL6, MYL7, MYL9, MZT1, NBDY, NCK1, NDUFA7, NDUFB3, NDUFB8, NECTIN2, NHERF1, NICOL1, NKX2-5, NNAT, NPY, NT5C3B, OST4, OSTC, P3H2, PAPSS1, PARK7, PCYT2, PDCD5, PDLIM7, PFN2, PGAM1, PGF, PHLDA1, PKIB, PKIG, PKM, PLPP5, PLPPR5, PMP22, POLR2C, PPA2, PRMT1, PRRX1, PRXL2A, PSMA1, PSMA2, PSMB5, PSMB7, PSMG1, PYURF, RAB34, RALY, RAN, RANBP1, RBFA, RBM3, RBP1, RCN2, RCSD1, REXO2, RGS2, RGS4, RGS5, RHOBTB3, RHOC, RPL10, RPL15, RPL22L1, RPL29, RPL3, RPL7, RPS17, RPS2, RPS3A, RPS4X, RPS4Y1, RPSA, S100A10, S100A11, S100A13, S100A4, SARAF, SBDS, SDCBP, SDHAF3, SEC61G, SF3B6, SH3BGRL3, SKP1, SLBP, SLC25A3, SMIM10L1, SNAI2, SNRNP40, SNRPN, SNU13, SNX3, SPARC, SPRY1, SRP9, SRSF10, SRSF8, SSR2, SSR3, STMN1, STOML2, STRAP, SUB1, SUMO2, SVBP, TAGLN, TAX1BP3, TCEAL8, TFPI, TGFBI, THOC7, THY1, TIMP1, TMBIM4, TMEM141, TMEM14B, TMEM14C, TMEM88, TMEM98, TMSB10, TPM1, TPM2, TPRKB, TUBA1A, TUBB6, TXNDC9, UBE2E3, UBE2T, UQCC3, UQCR11, URAD, VAMP5, VBP1, VIM, VPS28, WIPI1, ZAP70, ZPR1
